Paper: PMC12003178 (part 2 of 2)
Source: Rummagene, which extracts columns of genes from supplementary tables. Genes are given as human symbols even where the study used another organism, and not in the table's order.

Column: 43587_2025_819_MOESM2_ESM.xlsx-Model_features_and_coefficients-Unnamed_10
Genes (678): HNRNPK VCP GSTK1 IL4I1 FCN1 CD63 ACTN1 RAB7A EHD4 COTL1 CALR FBXO30 PLA2G7 VEGFA SCAMP3 PTPRE SYNJ2 LRRC8C NDUFA3 TAGLN2 KANSL3 RPLP2 ARF4 ERBIN HIVEP1 FNDC3B JARID2 LHFPL2 MT-ND5 NFKB1 RPL26 RPL7 RPL19 CDC42EP2 RPL29 RPL23 POLR2J3 RASGRP2 GPBAR1 G3BP1 EIF4A1 EIF3J SMDT1 SDC4 SOD2 APOBEC3A SRGN MRPL54 HIPK2 PPDPF RPL10A MRPL33 INO80D YWHAG RPL10 GAPT OLR1 B2M RACK1 SQOR IRF9 ABHD16A KLF4 TNFRSF14 CD300A HSF1 UBE2Z MTMR10 EMP3 ATXN1 DAB2 LEMD3 UBE2B GGNBP2 NPC1 MAFG UCP2 KIFC3 CEP350 MIF SPAG9 LIMS1 TMEM256 CCL4 MAFB TKT SERPINB6 ANXA2 CCL7 RPS6 SLC2A6 MLXIP RGS19 RHEB KMO UQCRB ABI1 RNF24 THBD ATP5MC2 EPB41L3 RPS13 RAB1A HLA-DQA1 USP8 CCL2 BRD2 CD302 QKI SNRPE LRPAP1 SCYL2 PNP RPS20 ITGA5 MRPS6 GNA13 BDP1 MN1 NFE2L2 SLIRP HOOK3 DOT1L BASP1 GNA15 ATP6V1B2 RALA DYNLL1 TMC6 RPL35 HBP1 VRK2 CD300E S100A10 MED16 PKM ARHGDIB ARPC5 CLDND1 EEF1G VPS26A SH3BGRL3 PMEPA1 ECH1 RPS24 LILRB2 DNAJA1 CDA RPS5 CCR1 SNRPG TXN RPS3 SYTL1 ALCAM NOTCH2 RPLP1 UBE2A RPL15 CD58 JAML ATP6V0B KLF13 ADISSP ABCA1 MT-ND3 CSNK2B SSBP1 MS4A6A IFITM3 WTAP TRIM56 HRH2 TMSB10 TOMM7 PTEN RPS27A VSIR ATF5 VAMP8 TNFRSF1A TMED5 ITGAV SNRPD2 RPL34 LDHA HMGA1 CALHM6 MALT1 LPXN RAB10 IL1A CD44 ATP6V1F CPEB4 RPL41 SERPINB1 MGST1 NRIP1 ARL4C RPS27 PPP1CB ACTR3 RPL5 MRPS24 CTNNB1 ZNF207 RPL9 MAP3K20 TRAF1 S100A4 ACTR2 ARL6IP1 PPFIA1 SRP19 LACC1 NCOA4 CTNND1 RPL6 CD37 CEBPD IRGQ RB1CC1 ABCG1 CLTC KLF2 CD81 SKIL C1orf122 MRPS21 GMFG CSDE1 HAVCR2 ADAM19 HCST TMEM160 FRG1 OXSR1 CORO7 TNFAIP6 DDX52 NCF4 ARPC2 RPS3A NR4A2 PTPN12 ERP29 ATP1B3 NDUFA6 GEM SLC25A37 ZFYVE16 UQCR11 HK2 SOCS6 RPL30 PRDX5 DDT PDLIM7 FPR3 RPL8 ELOC C1orf162 PRDX1 SLC25A24 FBL NHP2 CD93 NDUFB1 ETV6 PURB TIMP1 FAU SIRPB1 LACTB CPPED1 SEC22B XRN1 CCND3 TSC22D3 HLA-DRA CD109 ERC1 GPX4 ABCF1 HERPUD1 CXCL3 RPL36A SLC43A2 AK4 SLC3A2 EIF3E PDCD6IP DAXX GNG2 STAG2 TNF RPS28 RPS14 ITGB2 ZYX RPS27L BZW1 PPP4R3B FOS GPX1 CD55 STX4 ZNFX1 FTH1 RPL22 UBE2K IPO7 LENG8 QSOX1 HNRNPH2 EIF5A PPIF BACH1 ADAM8 S100A11 SLC7A11 NR4A3 ID3 TM9SF3 FLNA CYP1B1 THBS1 PCBP1 CD274 RAD21 NFKB2 RPL27A UBA52 RPL36AL MSANTD3 ORAI2 RPL27 COXFA4L3 PLIN2 RBM47 CORO1A ZSWIM4 ZDHHC5 CFD HSPA5 RPS10 PICALM ANXA5 EMP1 RPL32 CDKN2D RFX1 CCL5 COX6C IL6R BRI3 PHLDA1 HLA-DPB1 HNRNPH1 ZMIZ1 AK6 RBPJ MT-CYB HNRNPR ZNRF2 SFPQ PYCARD C6orf62 CD226 SGMS1 AQP9 MTHFD2 REX1BD DUSP1 HLA-DQB1 RPL18A RPLP0 ZNF267 IFITM2 RAB8B ADA GCLM RPS8 NLRP1 GRB2 RTN4 MT-CO3 RPS19 TPM4 ICAM1 MBOAT7 HIF1A CTSS SCARF1 RPL38 UBL7 RPL36 TFEC ATF6B OSCAR CWC25 ITGB1 SNRPC AHR ATP6V1C1 DNAJC3 TAOK1 NPTN VAMP5 HMGN2 EFR3A MKLN1 FNIP2 RAC1 AKT3 DPH3 RPS21 TLR4 NINJ1 NEDD8 LIMD2 XYLT1 HMGB2 VMP1 MAP7D1 COX7C METRNL LST1 EIF4G2 HLA-A RPS16 DRAM1 UPP1 CFLAR GNA12 EMILIN2 C19orf38 MRPL51 RPL39 IRAK2 IFITM1 GK CYFIP1 JUNB ENG TDP2 KCNJ15 ABCC1 MT-ATP6 SSH1 SMG1 B3GNT5 RPS7 SPSB1 RPL11 PSME1 MT-CO2 SEMA6B CXCL11 ARPC3 EEF1D ATP6V1A TXNIP RNASET2 SLC44A1 BLOC1S2 EREG ATP9B RPL37A NAA50 ASPH RPL24 CLIC1 ARL8B IFNAR1 CHORDC1 CSTA CST3 PLEKHO2 FCAR TAP2 PABPC1 PIK3R5 TUBA1C CTSZ CCDC85B SLC11A2 GSTO1 TXNRD1 FAM107B MSC P2RX4 MECP2 RIT1 TAX1BP1 TSPO CCL4L2 TUBA1A RPL23A LILRB3 TMEM158 RPS26 ANPEP RPS2 HLA-F VPS53 RAB31 SLC6A6 NFAT5 N4BP1 YWHAZ SLC25A6 TMSB4X PITPNA ARPC1B SP3 ATP5F1D TNS1 COPA SGTB SAV1 RPL21 MTCH2 DYNLT1 ETF1 HLA-E TANK MT-ND1 RPS19BP1 SNRPD3 GBP2 MT-ND4 DDX60L DUSP6 SLC16A3 DHRS9 RGL1 EVA1B DSE CYLD CAPZA1 COPB1 CALML4 PPP1R11 PRRC2A GNB1 DOCK10 PRAM1 MT-CO1 RAB5A STK24 VIM RPL4 PSMA3 AIF1 CLPTM1L SLC23A2 ZFP36L2 TRAPPC5 ID2 PRDM1 TAP1 BCAP29 TNFAIP8 SRP72 WAPL POLR2A SAMSN1 CTSB TPRA1 EEPD1 DMXL2 SPCS3 CDKN1A TET2 CDK14 COPB2 PLEKHB2 TANC2 CAPZA2 RPS11 ACSL4 PSME2 ARPC4 FOSB NSMAF RPL17 IFNGR2 KANK1 AKAP13 RPL14 SERP1 RPL31 MCL1 FERMT3 MARCKSL1 DHX36 RPS4X PTMA ERICH1 PFKFB3 MMP14 TMEM123 CGAS HSPA1A JUN RNH1 CALM2 MRPL55 LILRB4 PSMB3 SESN2 GPR68 SPHK1 PDE4DIP TMBIM6 TAF9 ANKRD12 RNF19B MPP1 OAZ1 NRIP3 NACA MED13 DTX3L EP300 ELL2 RPL22L1 PID1 RPS29 CD48 LMNA JAKMIP2 HLA-C NAIP CARD16 RPSA RPL18 RPL35A PSMD11 RPL37 NOP53 LPCAT1 SMARCA5 AGO2 CTSL HLA-DPA1 RPL12 RPL13 PLEC IFI30 ADIPOR2 PABPN1 RHOB ANXA1 RGS2 MNDA UBE2M CES1 STAT1 CORO1C PEA15 SPPL2A DNAJB6 MDM2 SDCBP MT-ND2 APLP2 RAPGEF1 CHIC2 RPS23 TNFRSF1B RPS12 SGK3 PSMB9 CD52 NAAA

Column: 43587_2025_819_MOESM2_ESM.xlsx-Model_features_and_coefficients-Unnamed_13
Genes (536): METTL22 CSTF3 PHGDH RCAN3 SCCPDH CTSH AGMAT LBR TNFRSF25 FBXW5 ARMC1 TADA3 SCML1 TGDS MRPL9 TESPA1 TMEM38B PTGDS ATG2A HDAC2 SIGIRR CTSW MRPL10 ATF1 BOLA1 PRKCB AASDHPPT KLF7 HCST PIK3IP1 ELK4 ABRAXAS1 FKBP11 PAXX GPX4 RPL39L ADPRM TMEM69 NMT2 IPCEF1 SYTL1 CNBD2 ZNF563 TRAPPC1 MOCS2 IL6R SERF2 PRKAR1B ZNF776 SRSF6 PDGFD FBLN5 NPM3 CASP6 SUSD1 ATM PLEK MAD2L2 ITGAL CDKN2D IL7R LPP ALKBH2 DOK2 TATDN1 ZC3HAV1 ZIK1 MT1E CLNS1A PUS7L DDX18 NUCB2 EIF4E CD74 DGKA ZSCAN18 FLNB ZNF609 TMEM106B KLRD1 NOG PTMA TMEM168 PRDM1 PHPT1 PDZD4 CHURC1 JAKMIP1 FKBP8 SKP1 CCDC106 IQSEC1 ARPC1B IMPDH2 MOSPD3 SCP2 HMGB2 ARPC2 KLF6 RGCC EIF3M RNF213 STOM PFKFB2 PTMS DTHD1 MAML2 AHCY JAKMIP2 KCNMB4 ZNF302 SYTL3 RFX2 MT2A WASHC4 SLC14A1 TMEM243 YEATS4 SLC18B1 UXS1 ETFRF1 CYBA IFNG TPD52 CAMK4 LTBP4 PDLIM1 LYRM7 EEIG1 FCMR ICAM3 ITGB2 ZFYVE9 CD27 DRC2 IFITM1 ICA1L BCL2L1 GZMB SPINT2 LDHB ABHD14A API5 BEX4 SH3BP2 MCUB TSPO MAD2L1 POMT1 TESC USP51 CFH DPH5 SNRPB CNKSR2 TMSB10 FOXP1 DNPH1 TXK NAP1L1 GSAP CCDC107 TMEM123 PAQR8 ALOX5AP SEC62 GZMH SNURF CDKN2A BIN2 MKKS CCDC66 CYB561 BEX2 TCF7 VSIG1 SH3BP1 GSTM3 MPST ARMCX1 DMPK DENR YPEL1 PPP1CA MYBL1 PLAG1 ZNF439 LSM5 RGS10 RNF138 SYPL1 TYROBP CASP10 GUK1 PCED1B CFL1 ZNF816 PPP2R2B RBCK1 CRELD2 FNTA CREB3L2 ZNF550 USP6NL CD320 LGALS1 TSC22D3 CERS6 IDH2 METTL6 RSL24D1 CDCA7L EIF3E SUSD3 CCDC34 PTGER2 THEM4 TACC3 LEPROTL1 WDR6 NDUFB5 PDE9A KLRB1 BLOC1S1 LRRN3 RPL36AL CMC1 XCL2 CPA5 SLC7A6 CBR3 MYO1F IGFBP7 TRMT10B MRPL54 PAG1 SLX4IP SH3BP5 S100A4 USP53 EIF4EBP3 GZMK RPS19BP1 RNF139 PKIG RGS9 SMARCD3 CCND3 ZMYM1 PRSS23 CD160 CELA1 LAMTOR4 PFN1 STK17B PASK S1PR5 PPT1 NT5E PTCH1 CRTC3 TBK1 ZBP1 PSTPIP2 ERN1 DCK RAB3IP SELL ZBTB25 PDE7A GPR65 BCL11B IL15 NDUFA1 SPART CRB3 ADGRG1 RGS19 BEX3 NAA38 RPL22L1 A1BG SATB1 TGFBR3L NDUFB7 PYROXD2 RAB43 GZMA GPM6B ARB2A SLC4A4 C12orf75 SERPINB6 NSUN5 ANKRD26 ABCA2 LIMD2 MLLT3 TCIRG1 NOSIP GNLY TMIGD2 ZNF426 SRPK2 FGR RNF157 S100A6 CENPV ITGAM NDFIP1 TTC3 CST7 GCNT4 CNIH1 CHMP7 CRIP1 PDLIM2 TNFSF12 CRLF3 TSGA10 ZBED5 C1QBP RNF167 PCSK5 LGALS3BP KLHL6 FAM114A2 C8orf33 RASGEF1A EPHX2 CSRP1 CARF KLRG1 STX8 FLT3LG MYO1G ANXA6 MSH2 ZNF274 ZNF559 FAM229B APBB1 ANXA2R IGF1R NPDC1 OXNAD1 CKAP4 GSTK1 RPS6KB2 HOOK1 CKLF CTSC ZNF429 LYAR PTGDR EIF4A2 JAML DENND5A ACTN1 SEC61G TOP1MT PTPN7 TNIP3 MRPS15 OCIAD2 ABHD8 IL12RB1 STRADB ELOVL4 RASSF1 PRIM1 RCBTB2 PPDPF ABRACL MYC ARPC3 RETREG1 GIMAP1 IMPDH1 PRPF38B PYHIN1 ZNF677 COX8A MIB2 BCAS4 IFITM2 CDK5RAP3 SPRY1 ST13 SIPA1 NFYB CTSD ITM2C CHLSN PIM2 FGFBP2 PRKCA PPIL3 SARAF HEMGN LAG3 TIGD7 FCRL6 COMMD7 SOX4 IL23A CEP68 SEC22B NPM1 AGTRAP BZW2 EPB41L4A EXPH5 ZCCHC9 CASP1 HIVEP3 LDLRAP1 NUP210 TMEM128 ZNF844 CCR7 CHERP ZNF512 CAPN2 RAB37 MAT2B SLC8B1 BTF3L4 SNRPD1 CCDC112 CNOT7 MYL12A PSTPIP1 SELENOH ZNF581 BCDIN3D MAL SPON2 SSBP4 TTC38 CD70 ARPC5L ID2 CETN3 OBSCN ESD TBC1D4 KLHL8 SHARPIN TBX21 MRPL55 HERPUD1 MARS2 STRBP LEF1 EIF2S3 TSEN54 GGA1 TRAT1 CMTM3 COX4I1 PCBP4 KLRF1 LONP2 LMO7 ZNF821 ACTL6A MAGEH1 LBH TFAP4 P4HB HOPX SPINK2 CLHC1 RSRP1 CD244 ISYNA1 GZMM MAML3 FCGR3A HAPLN3 PTPN18 TRABD2A IGFBP3 HINT1 ATL1 MFGE8 COL6A2 PRF1 PTK7 PDK1 LY96 IFT38 TMEM267 RAB27B B3GAT1 DDX19B SERINC5 PTTG1 HSBP1L1 CD99 TIPARP CHCHD5 PLEKHG3 ANXA2 SNRPC IGF2R CHST11 MS4A1 IL32 RENBP ITGB7 PDE3B ULK3 AQP3 GMCL1 TMEM204 DNMT3A MAP3K8 SH3YL1 ASCL2 SGTB ARPC4 FAM117B RAP1GAP2 RHOC REG4 NELL2 GLIPR2 LTBP3 HS3ST3B1 PPP1R2 RGS3 NKG7 S100B TXN

Column: 43587_2025_819_MOESM2_ESM.xlsx-Model_features_and_coefficients-Unnamed_14
Genes (540): TADA3 NELL2 ARPC1B USP6NL TNIP3 SKP1 PIK3IP1 ISYNA1 CHLSN METTL22 BCL11B COX4I1 PTK7 AHCY DNMT3A DMPK LGALS1 TGDS ABRACL BTF3L4 HMGB2 CRTC3 RAB43 ZBP1 CERS6 SRSF6 REG4 PRIM1 KLF7 ACTN1 LMO7 DDX19B PTGDR HS3ST3B1 TNFRSF25 TIPARP CRELD2 PAG1 APBB1 IGF2R MAL FBLN5 ANXA6 EIF4E CRB3 TSC22D3 TBX21 ZMYM1 NPM1 SERPINB6 ZNF776 PTGER2 SNRPD1 TTC38 SYPL1 NUP210 ST13 KCNMB4 AGTRAP MAD2L1 GZMH FAM117B PTMA CTSW ABHD14A MAP3K8 NDFIP1 SH3BP2 GSTM3 ELOVL4 SSBP4 ANKRD26 YPEL1 GIMAP1 RPL39L CNIH1 VSIG1 FLNB GZMB SMARCD3 CCDC106 SEC62 PASK ARB2A THEM4 ICAM3 XCL2 MT-ND5 ARPC3 ACTL6A ESD EPB41L4A PDK1 GMCL1 TPD52 ZNF550 TMEM128 BEX3 RAB27B CDK5RAP3 PDLIM1 MAML2 LYAR C1QBP HSBP1L1 MSH2 IMPDH2 ZBED5 IFNG TCIRG1 DNPH1 RETREG1 PFN1 CCDC66 TIGD7 ZSCAN18 ARMCX1 MAML3 B3GAT1 TBC1D4 SARAF NSUN5 BIN2 MT-ND1 MAGEH1 SPINK2 RGS19 TNFSF12 CPA5 ZNF821 CAMK4 IL32 CCDC34 PPDPF FBXW5 PAQR8 SLC14A1 WDR6 FNTA MAD2L2 MFGE8 STX8 SH3BP5 CNKSR2 SUSD1 HIVEP3 STK17B CARF PRPF38B ERN1 CCDC112 ZFYVE9 ATL1 MARS2 MRPL9 SHARPIN JAKMIP1 GLIPR2 TSEN54 RPS19BP1 TMEM204 PRKCA RNF167 LAMTOR4 MKKS KLF6 ADGRG1 CCND3 ZNF439 CD99 COX8A DENND5A FKBP8 MRPL10 GGA1 CETN3 PLEK GPR65 ZNF512 IGFBP7 CDCA7L PPP1CA PTTG1 PTCH1 TYROBP PYROXD2 CRLF3 CD244 ARPC5L SYTL3 DTHD1 PDE9A PFKFB2 C12orf75 CD70 API5 TMEM69 C8orf33 CELA1 CLNS1A NOG BCDIN3D MLLT3 PDLIM2 PRKCB NDUFA1 RGCC SRPK2 NDUFA3 ARPC4 PRF1 LRRN3 CDKN2A POMT1 ZNF609 TMEM106B TESPA1 CEP68 CBR3 ZCCHC9 CHERP S1PR5 PUS7L RGS9 PDZD4 DGKA SLC7A6 HCST EEIG1 LBR CST7 PKIG CKLF ARPC2 ZNF563 RCBTB2 LTBP4 BZW2 RPS6KB2 STRADB ARMC1 FAM114A2 TMSB10 IFT38 NPDC1 RNF139 ATF1 ZNF559 ELK4 RSRP1 KLRG1 HERPUD1 EIF4A2 JAKMIP2 PTPN18 CD74 KLRB1 PTPN7 MYBL1 ZNF816 MAT2B AASDHPPT LPP PAXX SELL FKBP11 CKAP4 MT2A SLC8B1 MCUB CTSH SNURF PTMS IL12RB1 CHST11 DENR RGS3 ATG2A ULK3 PRKAR1B AGMAT PPP1R2 MRPL54 PCSK5 NKG7 DPH5 RFX2 DRC2 TACC3 CSTF3 TATDN1 PIM2 NFYB IL7R GSAP IFITM1 HEMGN SLC18B1 SUSD3 MS4A1 HAPLN3 MYO1G BLOC1S1 FLT3LG IGF1R CHCHD5 COL6A2 RCAN3 ANXA2 RPL36AL STRBP KLRF1 RSL24D1 LYRM7 SPART JAML BEX2 ZNF429 KLRD1 ITGAM SNRPB SOX4 RPL22L1 TRAT1 GPX4 LIMD2 OBSCN PSTPIP2 TMEM256 SIGIRR S100A6 PDGFD CMC1 CYBA CCR7 SH3YL1 EPHX2 CASP10 SPINT2 FGR RNF213 PRDM1 NMT2 NDUFB5 SCML1 NPM3 CREB3L2 MT1E ZNF302 TCF7 RASGEF1A TBK1 TRMT10B FAM229B PYHIN1 SNRPC CFL1 SATB1 USP53 RGS10 BOLA1 SLC4A4 FGFBP2 STOM CD160 LTBP3 PDE7A ANXA2R RAB37 GUK1 DCK BEX4 S100B TMEM243 MPST TSPO TTC3 TXN GZMA RBCK1 HOPX OXNAD1 TESC EIF4EBP3 CLHC1 EIF3M SPRY1 ITGAL IQSEC1 ITGB2 TRABD2A METTL6 GNLY MOCS2 BCL2L1 GSTK1 NDUFB7 GZMK IPCEF1 MYC UXS1 IGFBP3 CFH PSTPIP1 NAP1L1 SIPA1 ASCL2 RNF138 TGFBR3L SCP2 ABRAXAS1 PPIL3 SEC61G ETFRF1 KLHL8 NAA38 CYB561 OCIAD2 CRIP1 FCGR3A ID2 CHURC1 ATM SYTL1 MIB2 KLHL6 ALOX5AP SELENOH LONP2 CTSD ITGB7 SGTB CMTM3 ABHD8 TXK WASHC4 CAPN2 EIF3E LY96 PHPT1 PCBP4 LSM5 CD320 SERF2 IDH2 BCAS4 PLAG1 CNOT7 LDLRAP1 CD27 ZNF677 GPM6B IL15 LAG3 SLX4IP FOXP1 RHOC HINT1 PDE3B RAB3IP IL23A CHMP7 ZC3HAV1 SCCPDH CTSC DOK2 CDKN2D LEF1 MOSPD3 IMPDH1 CNBD2 YEATS4 SPON2 TMEM267 AQP3 RAP1GAP2 PPT1 RASSF1 HOOK1 ADPRM MYO1F PPP2R2B ZNF426 SEC22B COMMD7 RENBP P4HB ALKBH2 ABCA2 PCED1B ZIK1 USP51 TMEM123 ZBTB25 EIF2S3 TMEM168 NT5E TMEM38B LBH LGALS3BP MYL12A ZNF274 PRSS23 SERINC5 NUCB2 CASP6 RNF157 A1BG ITM2C FCRL6 S100A4 DDX18 ICA1L MRPL55 CCDC107 TSGA10 PLEKHG3 TOP1MT PTGDS TRAPPC1 ZNF844 IL6R HDAC2 CENPV CSRP1 SH3BP1 IFITM2 MRPS15 LEPROTL1 GCNT4 LDHB FCMR NOSIP PHGDH GZMM TMIGD2 EXPH5 TFAP4 ZNF581 CASP1

Column: 43587_2025_819_MOESM2_ESM.xlsx-Model_features_and_coefficients-Unnamed_17
Genes (536): ADTRP ZNF776 PRF1 LMOD3 TLK1 THAP1 RHOT1 SON DCUN1D1 CTSD COG6 HDAC2 SDCBP MRPL54 SCAMP1 PRMT6 APPL2 MSH2 PEX2 CHI3L2 BTF3L4 MT1F GZMB IGFBP3 ACTR10 NMT1 POT1 AP1S2 SENP5 NEDD1 JAKMIP1 CNN3 ZNF529 ELK4 RINT1 ICE2 ANKRD40 OTUD7A ERP29 SHOC2 MED7 TSPAN3 GALK2 KBTBD7 NIF3L1 GALT REX1BD LIX1L CTNNB1 HDAC10 MTERF1 UROS UBOX5 PSMA4 NABP1 SLC35D1 APOOL CR1 SMIM15 SAMTOR S100A4 TRAT1 RSL24D1 CHP1 LEF1 ZNF624 TIMM8B ZBP1 APOBEC3H C16orf54 SRP72 ERGIC2 CLEC2D HSPBAP1 RECQL CCDC126 CAPZA1 TRAPPC13 ZMYND11 LRIF1 TRIM13 EIF3J ZC3H8 IDH2 TRIM5 MATK CRTAM SET NBEA E2F3 LRRN3 GEMIN6 TMEM106B XPOT CEP19 RPGR SIKE1 MMGT1 CEBPZ CLASRP NPAT ZFAND6 HACD2 ANKRD10 ALG8 HAT1 TRUB1 POLR3GL NRCAM YAF2 ADGRG1 ME2 PCMTD1 ECHDC2 ARF4 LAMTOR3 REG4 CNIH1 SERPINB6 APIP FAF1 ZNF786 CHMP7 ITGB2 PINK1 GPBP1 EIF4G2 SELENOT SPON1 TTPAL ADAM10 MPZL1 SLC31A1 SPIN1 CPSF2 SERPINE2 NUP43 PTMA RPL36AL RPS6KB2 GSTK1 FAM13A CST7 PGBD2 ZRANB3 PTPN18 CHMP5 TMX3 STN1 SNRNP40 HPGD RMI1 PROK2 TBC1D31 NUP50 RNF169 SH2D1A IL12RB1 ESD PUS7L FBXO48 CBX1 VAMP5 AZIN1 RGCC TNFSF8 CDC42 RNF6 IL4I1 BOLA1 SEC22B ARPC5L CLOCK ARL3 RNF168 PDCD4 ARSK CDKN2A GNPDA2 UNC50 CORO1B C6orf62 CABP4 ZNF69 SENP7 FSBP ZCCHC10 VPS4B CHLSN SELENOM TULP4 TSPAN32 DNASE1 MRFAP1L1 ACTL6A GIMAP6 CD9 SCOC LRRC40 PARP3 MIS18A FGFBP2 MYO1G MEAF6 KHSRP TMEM167A TXNDC9 CCNG2 IL6ST SEC62 CTSW ASTN2 WDR47 UBE2T ICAM3 CREB1 MTA3 CCR7 RPL4 FAM76A MRPL11 OCIAD2 TSLIG3A AFF3 FARSA ASF1A SKP1 CLEC11A JAML MDM4 GNLY DNAJC10 TSPO SPAST PUM2 CD47 SLC30A7 HMG20A MYLIP MRPL55 YWHAG TOP2B ARB2A RASA4 TMX1 F8A1 PAFAH1B2 NEFL MRI1 PDK1 SHQ1 CAMK4 AKAP11 TMEM60 CASP2 TMEM123 CCDC90B EDEM3 SUCLA2 ARPC3 MAP2K2 BRD3 NUS1 UQCC2 NOG GNPNAT1 BLCAP SAC3D1 EIF4E SOX4 ARPC1B TIMM21 C1orf162 GOLGA3 TNFRSF25 MINPP1 GCNT4 GCLC CDC42SE1 CEPT1 CDC50A HSPH1 RPL22L1 MRPS15 TMEM263 ZNF701 CISD1 JKAMP INPP5B GREM2 MTERF3 ABHD14A MEOX1 HPS3 IFNGR1 TTBK2 TSC22D3 MOSPD3 ZNF518B C14orf119 PRAG1 SYNE3 NEK4 RIOK2 PTGDS WDR3 BIN2 MAGOHB SH3BP5 CD164 FYTTD1 ACLY SMCO4 ZBED5 DCK DNLZ RNF144B ISM1 PPP1CB TRADD TBPL1 TMEM38B MAL URI1 DMTN CNIH4 SKIL TTC16 CRIP1 PRDX3 DTD1 LYSMD3 TUBE1 MFAP1 LRCH4 NOP10 EDA ZNF2 RNF2 C1orf56 LBH MITD1 ZNF816 INSIG2 CSGALNACT1 MORF4L2 PAQR8 CCDC28A B4GALT1 GIMAP7 PAWR PRSS23 PRKACB STK17A ZNF683 RHBDL1 STX8 NSUN2 SAMD9 LRPPRC MSL2 SSR1 TSEN54 NINJ2 SPTSSA CALM2 GPBP1L1 SELL FBXL4 OSTC UBE2E2 NOC3L CHM RHOC GALNT7 LIME1 MED11 DDX1 CD84 ACYP1 THAP5 PRKAR1A LYRM9 GLIPR2 UBLCP1 DDX18 SNRPF RBX1 GPM6B OXR1 NIPSNAP3A KLHL8 BEX4 EFNA1 GCSH PWWP2A PRKD3 RASSF3 MRPL9 PRPF38B LIN7C HVCN1 ENDOG ZNF169 SLC18B1 EVI2A TBC1D23 WASHC4 CASP1 CHN1 TMEM120B NME3 ALAS1 CNOT7 ACTR3 IVNS1ABP LGALS1 SNX18 TSPYL1 NOAZFP ZNF583 ANP32E SNRPN PSMD10 ZNF181 CCND3 SPATA20 SUPT3H PPWD1 GPN3 CPQ ORC4 CKAP5 ZFYVE21 ATG4C RCHY1 PECAM1 SLC44A1 NFYB IDH1 DRC2 DNPH1 RIC3 KLHL9 HMGCS1 TDP2 ZMPSTE24 USO1 SNRPB STT3A SYTL1 NUDT4 PCBP4 ZNF22 PGGT1B ITM2A SMARCA1 BIN1 ZFP82 UPF2 PCID2 RPSA WNT10A PEX13 EIF2S2 MRPL30 ARHGAP15 NT5E GZMH MOB4 HCST ATF1 CCDC82 JUNB TMEM33 TRMT1L IFITM1 LSM5 SAR1A DGCR6L NOP53 CENPQ TMC6 LSM6 PPP4R3B ORC2 MRPL10 USP44 EXOC5 TM9SF2 PTGDR NMT2 AK1 RBM12B SP4 EMC2 MORF4L1 API5 NDUFB2 TRMT6 CTSL ARPC4 ADNP PTGER2 MRPS24 PIP4K2A ZNF654 PDHA1 MTMR6 MED31 PHPT1 MOCS2 SNRPD1 ZNF345 CD46 SEC23B UBE2D1 PPDPF ABCB1 NCOA4 CARNMT1 DDX19B RAB2B STK26 MAP2K4 DLD ACADM LYRM7 TMEM91 MYO1F PRKCSH RAB10 MMADHC NKG7 NME7 HP1BP3

Column: 43587_2025_819_MOESM2_ESM.xlsx-Model_features_and_coefficients-Unnamed_18
Genes (602): CLOCK PRMT6 DLD INPP5B ECHDC2 SLC44A1 LYSMD3 SHOC2 PEX2 CISD1 CD164 UNC50 TOP2B ATF1 ZNF683 ISM1 MTMR6 VPS4B YWHAG GALNT7 FBXO48 PRKD3 CLASRP PGBD2 CHI3L2 RCHY1 HVCN1 SDCBP UBE2E2 NINJ2 MAP2K2 GNLY TMEM60 ACTR3 STK26 HMG20A DDX1 STT3A ARB2A YAF2 TAF9 CCDC28A C1orf56 OTUD7A NOP53 TRMT6 ADGRG1 ARPC1B ALG8 CHORDC1 ADTRP TULP4 THAP1 CRTAM LIN7C VAMP5 CKAP5 RNF168 TMEM33 LRRC40 RIC3 ZC3H8 MED31 LEF1 ANP32E EEF1B2 SPTSSA MATK XPOT PROK2 UBLCP1 ERP29 SMDT1 CEPT1 JUNB TXNDC9 SEC62 NSUN2 PSMA4 MITD1 SOX4 SAMD9 SAMTOR FBXL4 PRSS23 RNF169 GCNT4 MED11 ZNF786 APIP CTSD SP4 STN1 HSPBAP1 ACTR10 NCOA4 MIF CLEC2D RPL36AL CEBPZ MT-ND1 PTGDR TSEN54 LRCH4 KLHL8 ICAM3 MED18 ERGIC2 TMEM123 GZMH MTERF1 PGGT1B TMEM263 ABCF1 WDR3 SMIM10L1 MOCS2 MOB4 URI1 PCID2 DDX18 HCST SLC35D1 HLA-B PTPN18 SH2D1A CTSW MINPP1 ERICH1 MRPL10 LAMTOR3 PTPRC CARNMT1 SNRPF FGFBP2 PRAG1 HMOX2 NRCAM MT1F LRIF1 NFYB EMC2 AP1S2 SNRPB LIME1 CD84 SAR1A CCR7 MT-ND2 CDC42 SYNE3 RPSA YWHAE ZNF169 PARP3 CORO1B ARPC3 PINK1 NUP43 SSR1 IL12RB1 CHP1 KLHL9 TRIM69 TM9SF2 C6orf62 GSTK1 RASA4 ITM2A MRPL55 CDKN2A PHPT1 PDCD4 ANKRD10 RIOK2 C14orf119 NOAZFP YTHDC1 LSM6 MRPL9 EXOC5 MSL2 EPHB6 GNPDA2 SSBP1 ARHGAP15 ZNF816 HACD2 SENP7 ME2 SYTL1 IFITM1 TSLIG3A C1orf162 STK17A THEMIS TSPYL1 PRKAR1A B4GALT1 AK1 TMEM167A JAKMIP1 CHN1 CREB1 OCIAD2 CAMK4 SNX18 IDH1 PDHA1 SERPINE2 PSME2 ZMPSTE24 DNAJC10 ENDOG MRFAP1L1 WNT10A TRADD TTPAL ADI1 REXO4 S100A4 COG6 GLIPR2 PSME1 RSL24D1 FYTTD1 CNIH1 LSM2 GTF2H1 ZNF518B ECH1 REX1BD CHCHD10 NAPRT DMTN SEC23B ACTL6A HP1BP3 GEMIN6 SNRPD1 DRC2 EEF1D CNN3 KANSL1 CBX1 SLC31A1 OXR1 MMGT1 HNRNPH1 TC2N NDUFA3 KBTBD7 CTNNB1 GPM6B CRIP1 CDC50A ZNF345 CCDC90B ADAM10 REG4 SELL CHLSN CD47 MTERF3 GZMB AZIN1 MAP2K4 SLC30A7 MT-ND5 HDAC10 ASF1A NEFL HSPH1 NKG7 IVNS1ABP FAM76A APOOL CD46 EDA MRPS15 SAC3D1 CNIH4 LGALS1 BRD3 TSPAN32 EIF3J TRAT1 PCMTD2 WDR47 UBE2D1 TRUB1 CPQ PRKCSH SH3BP5 RHOC DXO PCMTD1 SENP5 ZNF181 ORC2 API5 NOC3L PTEN USP44 ABHD14A CANX LIX1L SERPINB6 PAQR8 DDX52 RHOT1 MORF4L1 HLA-C SELENOM GIMAP6 ALAS1 HMGCS1 FRG1 SCOC ZFYVE21 FBL RHBDL1 LYRM9 ZNF776 PTGER2 ACAP1 IL27RA SCAMP1 NIF3L1 ZNF624 KHSRP PPWD1 DNASE1 IL4I1 SUCLA2 IFNGR1 DTD1 BEX4 TRIM5 DGCR6L GPBP1L1 PARN CD9 ACYP1 ARL3 CASP1 PDK1 FAM13A PTMA MIS18A STX8 CPSF2 CNOT7 CASP2 NOP10 PUS7L ZNF583 CCDC126 RMI1 CCND3 SPAST NEK4 GALK2 ACLY PEX13 ZRANB3 CR1 DCUN1D1 TRIM13 CEP19 NBEA LBH AFF3 PCBP4 MRPS24 LRPPRC JAML APOBEC3H SNRNP40 MEOX1 LSM14A FSBP ICE2 NME3 ESD ZNF22 ITGB2 TIMM8B PPP4R3B SEC22B EVI2A PPP1R11 EDEM3 UROS SIKE1 TNFRSF25 HLA-A ARSK ZBP1 RNF2 GCLC SELENOT PRF1 NT5E BOLA1 INSIG2 TBC1D23 PIP4K2A DCK PAFAH1B2 SPON1 RECQL NIPSNAP3A RAB2B IDH2 SKP1 MAGOHB ZFP82 ZNF69 SHQ1 ANKRD40 EFNA1 CENPQ RGCC GNPNAT1 NUDT4 MAL MYLIP RBM12B TTBK2 CUTA NABP1 HBP1 FLOT1 THAP5 PTGDS TSPAN3 TMEM38B HAT1 PPDPF CALM2 B2M GGNBP2 RPL4 ASTN2 MSH2 CSGALNACT1 TRMT1L PUM2 FAF1 HPS3 MFAP1 BIN1 SLC18B1 MRPL30 ZNF529 MRPL54 BTF3L4 MED7 TMEM106B UQCC2 ARPC4 F8A1 DNLZ RPL22L1 ARF4 DHX36 CCDC82 SKIL TDP2 NME7 PRKACB TMX1 RPS6KB2 ZFAND6 TBC1D31 NMT2 TBPL1 NDUFA6 ZNF701 RNF144B ELK4 TMX3 TNFSF8 RINT1 SET RAB10 NMT1 TTC16 DDX19B CCNG2 OSTC SUPT3H RASSF3 TSPO TMEM120B CAPZA1 TUBE1 SMCO4 EIF4E HLA-F SNRPN GREM2 NAP1L4 PPP1CB MRPL11 SON PRPF38B MMADHC UBOX5 SMARCA1 MORF4L2 POT1 UPF2 MEAF6 PECAM1 MYO1G ADNP SPATA20 NUS1 EEFSEC SMIM15 RNF6 JKAMP LRRN3 CHMP7 EIF2S2 FARSA CTSL MDM4 UBE2T ZBED5 TMEM91 SPIN1 NOG NPAT MRNIP ATG4C TIMM21 SRP72 NUP50 GOLGA3 MYO1F CDC42SE1 GIMAP7 MPZL1 CST7 ACADM BLCAP USO1 ZNF654 AKAP11 GALT IGFBP3 LMOD3 PSMD10 CHMP5 HSPA1A LSM5 GPN3 NEDD1 ZNF2 EIF4G2 POLR3GL IER3 ABCB1 C16orf54 HPGD CHM NEDD8 RBX1 ATP5IF1 GPBP1 NDUFB2 MTA3 APPL2 DNPH1 LTB PRDX3 IL6ST TSC22D3 ORC4 CABP4 TLK1 TRAPPC13 RPGR GCSH BIN2 WASHC4 MRI1 ZMYND11 ARPC5L E2F3 PSMB8 HDAC2 TMC6 ZCCHC10 PAWR CLEC11A LYRM7 PWWP2A MOSPD3
